Paper: PMC7441158
Source: Rummagene, which extracts columns of genes from supplementary tables. Genes are given as human symbols even where the study used another organism, and not in the table's order.

Column: 41467_2020_17473_MOESM10_ESM.xlsx-SFig4-Unnamed_0
Genes (8): GCGR, GLP1R, NPY1R, NPY2R, NPY4R, NPY5R, VIPR1, VIPR2
